Source: Rummagene, which extracts columns of genes from supplementary tables. Genes are given as human symbols even where the study used another organism, and not in the table's order.

Genes (10): HCLS1 MCM5 PSME2 SSRP1 CORO1A ARHGDIB ANP32E TAP2 VASP DDX39A
Column: DataSheet1.docx-1-Gene_Name
Caption: Click here for additional data file

Genes (10): CCT3 PTPRC TAP1 PARP1 SHMT2 MCM3 LRRFIP1 RAP2B XRN2 HNRNPR
Column: DataSheet1.docx-2-Gene_Name
Caption: Click here for additional data file

Genes (17): FHL1 MYO1C ASPN UGGT1 ALDH3A1 KHDRBS1 SF3A3 TNS1 PLIN4 MCAM TAPBP GRB2 SSB H1-0 LAMB2 AK3 FERMT2
Column: DataSheet1.docx-3-Gene_Name
Caption: Click here for additional data file

Genes (16): SFN ITGB4 FLNB COL6A3 PKP1 HNRNPK DYNC1LI1 COL6A2 COL6A1 TNXB SSRP1 ITGA6 MCM2 MCM4 MCM7 MCM3
Column: DataSheet1.docx-3-Gene_Name_1
Caption: Click here for additional data file

Genes (16): HSPA1B HSPB1 STMN1 MCM5 CACYBP MCM6 STAT5B CASP14 RPS6KA3 STAT1 CASP1 MAPK3 SERPINB5 CTNNB1 LCP2 PTPRC
Column: DataSheet1.docx-3-Gene_Name_2
Caption: Click here for additional data file

Genes (22): PLIN4 FERMT2 TNS1 SSRP1 H1-0 UGGT1 GRB2 AK3 FHL1 DYNC1LI1 MYO1C SSB LAMB2 KHDRBS1 HNRNPK SF3A3 PKP1 TAPBP FLNB ASPN MCAM ALDH3A1
Column: fcell-09-747017.nxml--Gene_name
Caption: specific pathways and components based on the results of bioinformatics analysis. As shown in **Table 4**  Detailed lists of significantly expressed proteinsSERPINB5SSRP1ITGB4COL6A1PLIN4MCM3TNXBMCM5UGGT1KHDRBS1MCM2STMN1H1F0ITGA6ALDH3A1CD44

Genes (16): MCM5 SERPINB5 MCM2 H1-0 KHDRBS1 ALDH3A1 SSRP1 UGGT1 ITGB4 ITGA6 MCM3 STMN1 TNXB PLIN4 CD44 COL6A1
Column: fcell-09-747017.nxml--Protein_Name

Paper: PMC8711087
